Paper: PMC11272609
Source: Rummagene, which extracts columns of genes from supplementary tables. Genes are given as human symbols even where the study used another organism, and not in the table's order.

Column: JCMM-28-e18551-s002.docx-5-Primer
Genes (5): GAPDH, FGF23, FGFR1, RUNX2, BGLAP
